Paper: PMC12830297
Gene lists read by software from the paper's tables and supplementary files (Rummagene). Names were converted to human gene symbols, whatever the organism studied; row order is not kept.

Column: mmc1.xlsx-Sheet1-TargetGene
Genes (61): ABCB1 ACAT2 ACHE AKR1C1 AKR1C2 AKR1C3 ALDH18A1 ALDH1A1 ARID4A ASAP1 BLVRA CACNB4 CASK CNR1 CNR2 CYP2C8 CYP3A4 DNMT1 EHMT2 F2 FLNB FOLH1 GALK2 GAN GLRB GMNN HNRNPH2 HSD17B10 HSP90AA1 HSP90AB1 KIF22 KYNU MDH2 MECR MTRR MTTP MYD88 NCBP1 NR1H4 PDHA1 PES1 PRKD2 PTPN13 RBM23 RND1 RNF8 SEC24C SF1 SLCO1B1 SLCO1B3 SLCO2B1 SOAT1 SOAT2 SYT17 TOP2A UBL3 WARS1 ZBTB16 ZBTB43 ZFAND2B ZNF462

Column: mmc6.xlsx-miRNA-mRNA-genesymbol; mmc6.xlsx-lncRNA-mRNA-gene1
Genes (13): AKR1C1 AKR1C2 AKR1C3 CASK CNR1 CYP3A4 DNMT1 EHMT2 HSP90AA1 HSP90AB1 PTPN13 TOP2A ZBTB16
